Paper: PMC4691950
Source: Rummagene, which extracts columns of genes from supplementary tables. Genes are given as human symbols even where the study used another organism, and not in the table's order.

Column: supp_29.23.2463_Supplemental_Table_S2.xlsx-Sheet1-Unnamed_1
Caption: Supplemental Material
Genes (22): ANKS4B APOA2 APOB APOM CEBPA F7 FGA FOXA1 FOXA2 FOXA3 GATA4 GATA6 HHEX HNF1B HNF4A LRP2 N4BP2L1 NKD1 PLA2G12B SFRP5 SLC35D1 TBX3

Column: supp_29.23.2463_Supplemental_Table_S1.xlsx-Changed_2_Hrs_FGFBMP-Unnamed_1
Caption: Supplemental Material
Genes (149): ADORA1 ARAP2 ARHGAP24 ARID2 BAMBI BHLHE22 BOLA1 CAMTA1 CCDC93 CCNG2 CEBPA CH25H CNTN3 DCAF8 DDIT4 DDIT4L DKK4 DMBX1 DNAJC22 DUSP2 EFNB2 EGLN3 EGR3 EMILIN2 EMSY ENPP5 EYA1 FBXO11 FGF20 FGF5 FOSL1 FOSL2 FOXC1 FYCO1 GATA2 GATA3 GPR183 GPR83 GREM1 HESX1 HIKESHI HMOX1 HNRNPU ID1 ID2 ID3 ID4 IFFO2 IGFBP3 IL11 ING3 INSIG1 INSIG2 INTS6 IRF2 IRX5 ISL1 KAT2B KCNH8 KIAA0040 KLF10 KLF4 KLF5 KLHL21 KLHL24 KMT2E LIPG LRRC4 LRRTM1 LUC7L3 LY6H LYPD1 MAP3K14 MCL1 MCOLN3 MRPS5 MSX2 MT1F MT1G MT1H MT1M MT1X MT2A NAB2 NDUFS2 NKD1 NKX2-1 NKX2-2 NPTX1 NUMB NUP98 PCDH17 PCDH7 PCDH8 PCDH9 PCMTD1 PDLIM5 PHF20L1 PHLDA1 PHLDA2 PLAG1 PLCXD2 PLPP3 POFUT3 PPARA PPFIBP1 PTCHD1 PTGER4 PURG RASGEF1B RASSF10 RGCC RGS2 RGS4 RNASE4 RND3 SAMD11 SERPINB8 SERTAD1 SERTAD4 SGMS2 SHB SHISA3 SIK1 SLC30A1 SNAI2 SOX21 SOX9 SP5 SPECC1 SRSF6 STON1 SYNJ2 TAC1 TAGLN3 TBX3 TENT5C TFAP2A THBS1 TNFAIP3 TP53RK TRIB3 TSLP VENTX ZBTB1 ZBTB2 ZNF404 ZNF451 ZSCAN18

Column: supp_29.23.2463_Supplemental_Table_S1.xlsx-Induced_2hrs_FGFBMP-Gene_Symbol
Caption: Supplemental Material
Genes (115): ADORA1 ARAP2 ARHGAP24 BAMBI BHLHE22 CEBPA CH25H DCAF8 DDIT4 DDIT4L DKK4 DMBX1 DNAJC22 DUSP2 EFNB2 EGLN3 EGR3 EMILIN2 EYA1 FBXO11 FGF20 FGF5 FOSL1 FOSL2 FOXC1 GATA2 GATA3 GPR183 GPR83 GREM1 HESX1 HMOX1 ID1 ID2 ID3 ID4 IFFO2 IGFBP3 IL11 ING3 INSIG1 INTS6 IRX5 ISL1 KAT2B KLF10 KLF4 KLF5 KLHL21 LIPG LRRC4 LRRTM1 LY6H LYPD1 MAP3K14 MCL1 MCOLN3 MSX2 MT1F MT1G MT1H MT1M MT1X MT2A NAB2 NKD1 NKX2-1 NKX2-2 NPTX1 NUP98 PCDH17 PCDH7 PCDH8 PCDH9 PDLIM5 PHLDA1 PHLDA2 PLPP3 PTCHD1 PTGER4 RASGEF1B RASSF10 RGCC RGS2 RGS4 RND3 SAMD11 SERPINB8 SERTAD1 SERTAD4 SGMS2 SHB SHISA3 SIK1 SLC30A1 SNAI2 SOX21 SOX9 SP5 SPECC1 SRSF6 SYNJ2 TAC1 TAGLN3 TBX3 TENT5C TFAP2A THBS1 TNFAIP3 TP53RK TRIB3 TSLP VENTX ZBTB1 ZBTB2

Column: supp_29.23.2463_Supplemental_Table_S1.xlsx-Repressed_2hrs_FGFBMP-Gene_Symbol
Caption: Supplemental Material
Genes (34): ARID2 BOLA1 CAMTA1 CCDC93 CCNG2 CNTN3 EMSY ENPP5 FYCO1 HIKESHI HNRNPU INSIG2 IRF2 KCNH8 KIAA0040 KLHL24 KMT2E LUC7L3 MRPS5 NDUFS2 NUMB PCMTD1 PHF20L1 PLAG1 PLCXD2 POFUT3 PPARA PPFIBP1 PURG RNASE4 STON1 ZNF404 ZNF451 ZSCAN18

Column: supp_29.23.2463_Supplemental_Table_S1.xlsx-FGFR_Dependent_Induced_Genes-Gene_Symbol
Caption: Supplemental Material
Genes (68): ADORA1 ARAP2 ARHGAP24 BHLHE22 CH25H DCAF8 DKK4 DNAJC22 DUSP2 EGLN3 EGR3 EMILIN2 EYA1 FGF20 FGF5 FOSL1 FOXC1 GPR183 GPR83 GREM1 HESX1 HMOX1 IFFO2 IL11 INSIG1 KLF10 KLF5 KLHL21 LIPG LRRC4 LRRTM1 LY6H LYPD1 MAP3K14 MCL1 MCOLN3 MSX2 NAB2 NKD1 NKX2-1 NKX2-2 NPTX1 PCDH17 PCDH7 PDLIM5 PHLDA1 PHLDA2 PTCHD1 PTGER4 RASGEF1B RASSF10 RGCC RGS4 RND3 SAMD11 SERPINB8 SERTAD4 SGMS2 SHB SIK1 SOX9 SP5 SPECC1 SYNJ2 TAGLN3 THBS1 TP53RK TSLP

Column: supp_29.23.2463_Supplemental_Table_S1.xlsx-FGFR_Independent_Induced_Genes-Gene_Symbol
Caption: Supplemental Material
Genes (47): BAMBI CEBPA DDIT4 DDIT4L DMBX1 EFNB2 FBXO11 FOSL2 GATA2 GATA3 ID1 ID2 ID3 ID4 IGFBP3 ING3 INTS6 IRX5 ISL1 KAT2B KLF4 MT1F MT1G MT1H MT1M MT1X MT2A NUP98 PCDH8 PCDH9 PLPP3 RGS2 SERTAD1 SHISA3 SLC30A1 SNAI2 SOX21 SRSF6 TAC1 TBX3 TENT5C TFAP2A TNFAIP3 TRIB3 VENTX ZBTB1 ZBTB2

Column: supp_29.23.2463_Supplemental_Table_S1.xlsx-FGFR_Dependent_Repressed_Genes-Gene_Symbol
Caption: Supplemental Material
Genes (17): ARID2 BOLA1 CAMTA1 CNTN3 EMSY ENPP5 FYCO1 KCNH8 KLHL24 KMT2E PCMTD1 PLCXD2 POFUT3 PPARA PURG ZNF404 ZSCAN18

Column: supp_29.23.2463_Supplemental_Table_S1.xlsx-FGFR_Independent_Repressed_Gene-Gene_Symbol
Caption: Supplemental Material
Genes (17): CCDC93 CCNG2 HIKESHI HNRNPU INSIG2 IRF2 KIAA0040 LUC7L3 MRPS5 NDUFS2 NUMB PHF20L1 PLAG1 PPFIBP1 RNASE4 STON1 ZNF451

Column: supp_29.23.2463_Supplemental_Table_S1.xlsx-FGFR_Immediate_Early_Genes-Gene_Symbol; supp_29.23.2463_Supplemental_Table_S1.xlsx-Immediate_Early_Annotated-Gene_Symbol
Caption: Supplemental Material
Genes (38): ARAP2 BHLHE22 BOLA1 DCAF8 DUSP2 EMILIN2 EMSY ENPP5 FGF5 FOXC1 FYCO1 IFFO2 IL11 KCNH8 KLF10 KLF5 KLHL21 KMT2E LRRC4 LY6H LYPD1 MAP3K14 MCL1 MCOLN3 NKD1 NKX2-1 PDLIM5 RASGEF1B RASSF10 SAMD11 SERPINB8 SHB SIK1 SOX9 SPECC1 SYNJ2 TP53RK ZSCAN18

Column: supp_29.23.2463_Supplemental_Table_S1.xlsx-FGFR_I_E_Induced-Gene_Symbol
Caption: Supplemental Material
Genes (31): ARAP2 BHLHE22 DCAF8 DUSP2 EMILIN2 FGF5 FOXC1 IFFO2 IL11 KLF10 KLF5 KLHL21 LRRC4 LY6H LYPD1 MAP3K14 MCL1 MCOLN3 NKD1 NKX2-1 PDLIM5 RASGEF1B RASSF10 SAMD11 SERPINB8 SHB SIK1 SOX9 SPECC1 SYNJ2 TP53RK

Column: supp_29.23.2463_Supplemental_Table_S1.xlsx-FGFR_I_E_Repressed-Gene_Symbol
Caption: Supplemental Material
Genes (7): BOLA1 EMSY ENPP5 FYCO1 KCNH8 KMT2E ZSCAN18
